Paper: PMC12269975 (part 4 of 9)
Source: Rummagene, which extracts columns of genes from supplementary tables. Genes are given as human symbols even where the study used another organism, and not in the table's order.

Column: mmc4.xlsx-GSE22058-Gene_Symbol
Genes (1885): A1BG AADAT AASS ABAT ABCA8 ABCA9 ABCB4 ABCC4 ABCC6 ABCC9 ABCG2 ABHD2 ABI3BP ACAA1 ACACA ACADL ACADS ACADSB ACE2 ACKR5 ACMSD ACOT12 ACOT8 ACSL1 ACSL4 ACSM1 ACSM3 ACTN2 ACVR1C ADAMDEC1 ADAMTS1 ADAMTS13 ADAMTS2 ADAMTSL2 ADAMTSL3 ADCY5 ADCY6 ADGRB3 ADGRE1 ADGRE2 ADGRG6 ADGRG7 ADGRL2 ADH1A ADH1B ADH1C ADH4 ADH6 ADIRF ADM2 ADORA3 ADRA1A ADRA1B ADRA2B ADRB1 AEBP1 AFM AFP AGBL3 AGPAT1 AGXT AGXT2 AIFM2 AIG1 AIM2 AJAP1 AKAP12 AKR1B10 AKR1C2 AKR1D1 AKR7A3 ALB ALDH1A3 ALDH1B1 ALDH1L1 ALDH3A1 ALDH6A1 ALDH8A1 ALLC ALOX15B ALPK3 ALPL AMDHD1 AMIGO2 AMPD1 ANGPTL1 ANGPTL3 ANGPTL4 ANGPTL6 ANK2 ANK3 ANKRD29 ANKRD37 ANKRD55 ANLN ANO3 ANTXR2 ANXA10 ANXA3 ANXA8 AOX1 APCDD1 APLN APLNR APOA4 APOA5 APOBEC3A APOBEC3B APOC4 APOF AQP4 AQP7 AQP9 AREG ARFGEF3 ARHGAP10 ARHGAP11A ARHGAP15 ARHGAP20 ARHGAP9 ARHGEF11 ARHGEF39 ARID3A ARK2C ARL14 ARMC6 ARMCX3 ARSF ART4 ASAP1 ASAP3 ASF1B ASIC1 ASPA ASPH ASPM ASPN ATAD2 ATAD3C ATAD5 ATF3 ATF5 ATOH8 ATP13A4 ATP6V0D2 ATP8B1 AURKA AURKB AXL B3GAT1 B3GNT5 B4GALNT1 BABAM2 BACH2 BASP1 BBOX1 BCAT1 BCAT2 BCHE BCKDHB BCL2A1 BCL9 BCO2 BDH2 BEX1 BGN BHLHE22 BHMT BHMT2 BIRC5 BKGD BLM BMP5 BMP6 BMPER BORA BPIFB2 BRCA1 BRIP1 BUB1 BUB1B C16orf54 C1QA C1QB C1QC C1QTNF1 C1QTNF3 C1QTNF7 C1orf162 C1orf74 C20orf96 C21orf91 C5orf34 C6 C7 C8A C8orf33 C9 C9orf152 C9orf40 CA12 CA13 CA2 CA3 CABYR CACNG4 CADM2 CALCA CAMK2B CAMK4 CAND2 CAP2 CAPG CAPN6 CAT CAVIN2 CBFA2T3 CBLN2 CBR4 CCBE1 CCDC170 CCDC198 CCDC3 CCDC34 CCDC38 CCDC68 CCDC88A CCL14 CCL19 CCL2 CCL20 CCL21 CCL23 CCL25 CCL3 CCL4 CCL4L2 CCL5 CCN1 CCNA2 CCNB1 CCNB2 CCNE1 CCNE2 CCNL1 CCR1 CCR2 CCT6B CD109 CD14 CD163 CD1C CD1D CD207 CD226 CD24 CD244 CD274 CD300A CD300E CD300LG CD302 CD33 CD34 CD38 CD3E CD4 CD48 CD55 CD5L CD69 CD79A CD80 CD86 CD8A CD8B CDA CDC20 CDC25A CDC25C CDC45 CDC6 CDC7 CDCA2 CDCA3 CDCA4 CDCA5 CDCA7 CDCA8 CDH13 CDH19 CDH23 CDK5R1 CDKN2A CDKN2B CDKN2C CDKN3 CEACAM6 CELF5 CELSR3 CEMIP CENPA CENPE CENPF CENPH CENPI CENPK CENPL CENPM CENPN CENPQ CENPU CENPW CEP152 CEP55 CEP72 CES3 CES5A CETP CFAP251 CFHR3 CFHR4 CFHR5 CFP CFTR CH25H CHAF1A CHAF1B CHEK1 CHIC1 CHKA CHML CHRDL1 CHRM3 CHRNA4 CHST4 CHST7 CHST9 CIART CIDEB CILP CIP2A CKAP2 CKAP2L CKMT1B CLC CLDN10 CLDN11 CLDN15 CLDN2 CLEC10A CLEC12A CLEC1B CLEC2B CLEC3B CLEC4G CLEC4M CLEC7A CLEC9A CLGN CLIC6 CLN3 CLN8 CLRN3 CLSTN2 CLTRN CNDP1 CNGA1 CNKSR2 CNTFR CNTN1 CNTN3 CNTN4 COCH COL11A1 COL14A1 COL15A1 COL1A1 COL22A1 COL28A1 COL2A1 COL4A4 COL5A3 COL6A2 COL8A2 COLEC10 COLEC11 COLEC12 COTL1 COX4I2 COX7B2 COXFA4L2 CPEB3 CPN1 CPS1 CPT1A CPT2 CPXM2 CPZ CR1 CR1L CREM CRHBP CRISPLD1 CRISPLD2 CRP CRTAM CSAD CSAG1 CSF1R CSMD1 CSPG4 CSPG5 CSRNP1 CST1 CST7 CTH CTHRC1 CTNNA2 CTSV CTTNBP2 CXCL1 CXCL12 CXCL14 CXCL2 CXCL6 CXCL8 CXCR2 CXCR6 CYB561D1 CYB5R2 CYBB CYBRD1 CYFIP2 CYP17A1 CYP1A1 CYP1A2 CYP26A1 CYP27B1 CYP2A6 CYP2A7 CYP2B6 CYP2C18 CYP2C19 CYP2C8 CYP2C9 CYP2E1 CYP2J2 CYP2S1 CYP39A1 CYP3A4 CYP3A43 CYP4A11 CYP4A22 CYP4F2 CYP4F3 CYP4V2 CYP4X1 CYP7A1 CYP7B1 CYP8B1 CYS1 CYTIP DACH1 DACT1 DACT3 DAPP1 DBF4 DBF4B DBH DBNDD1 DCAF4L2 DCBLD1 DCDC1 DCN DCSTAMP DDIAS DEFA3 DEFB1 DENND2C DEPDC1 DEPDC1B DEPDC7 DHODH DIAPH3 DIO2 DIPK2B DIRAS3 DKK1 DLEU7 DLG5 DLGAP5 DLX2 DLX6 DMGDH DMRTA1 DNAH12 DNAH14 DNAJC12 DNAJC6 DNALI1 DNASE1L3 DNMT3A DNMT3B DNMT3L DOCK3 DPEP2 DPF3 DPP10 DPPA4 DPT DRC8 DSE DSEL DSG1 DSN1 DTL DTNA DTX1 DTYMK DUOX1 DUSP2 DUSP5 DUSP9 DYDC2 DYNC1I1 DYNLT5 DZIP1 E2F1 E2F2 E2F7 E2F8 EBF1 ECM1 ECM2 ECRG4 ECT2 EDC3 EDIL3 EDNRB EFHD1 EFNA4 EFNA5 EFNB3 EGFL6 EGR1 EGR2 EGR3 EHD3 EHHADH EHMT2 EIF4E3 EME1 EMP3 ENAH ENDOD1 ENG ENO3 ENTREP3 EOMES EPB41L3 EPB41L4A EPB41L4B EPCIP EPHA2 EPHA3 EPHB1 EPHX2 EPHX4 EPO EPPK1 EPS8L3 ERBB4 ERCC6L EREG ESCO2 ESM1 ESR1 ESRP1 ESRRG ETFDH ETNPPL ETV4 EVI2B EXO1 EXPH5 EZH2 F11 F2RL2 F3 F8 F9 FADS1 FADS2 FAHD2A FAM110C FAM111B FAM133A FAM13A FAM151A FAM167A FAM222A FAM53A FAM9B FANCC FANCD2 FANCE FANCG FANCI FAP FAS FAT4 FBLN5 FBP1 FBXL18 FBXO32 FBXO43 FCER1A FCGR2B FCGR3A FCGR3B FCMR FCN2 FCN3 FCRL3 FCRL5 FDPS FEN1 FETUB FEZ1 FGD1 FGF12 FGF23 FGFR1 FGFR2 FGL2 FHL1 FHL2 FIGNL1 FILIP1L FIRRM FLAD1 FLRT2 FLRT3 FLT1 FLT3 FLVCR1 FMO2 FMOD FNDC4 FNDC5 FOLH1 FOS FOSB FOSL1 FOXD2 FOXD3 FOXF1 FOXK1 FOXM1 FOXN4 FOXO1 FPR1 FPR2 FPR3 FREM1 FREM2 FRMD6 FSTL4 FTCD FUT2 FXN FXYD1 FXYD6 FYB2 FYN FZD1 G6PD GABARAPL1 GABBR1 GABRB3 GABRD GABRE GABRP GADD45B GADD45G GAGE4 GAGE5 GAGE6 GAGE7 GAGE8 GALNT14 GALNT3 GAREM1 GAS1 GAS2L3 GATA3 GBA1 GBA3 GBP7 GCDH GCGR GCH1 GCKR GCNT3 GDA GDF2 GDF6 GDPD1 GEM GFPT2 GFRA1 GGT5 GGT6 GHR GIMAP1 GINS2 GINS4 GJB2 GJC1 GK GK3 GLDN GLMP GLOD5 GLP2R GLS2 GLT1D1 GLT8D2 GLYAT GLYATL1 GMNN GNA14 GNAL GNAO1 GNAZ GNG4 GNMT GPC3 GPC4 GPD1 GPM6A GPM6B GPR146 GPR158 GPR171 GPR18 GPR180 GPR183 GPR19 GPR39 GPR65 GPR83 GPRASP1 GPRC5A GPRC5C GPSM2 GPT GPT2 GRAMD1C GREB1L GREM2 GRHL2 GRIA3 GRM8 GSDMC GSPT2 GSTA2 GSTA4 GSTM5 GSTP1 GSTZ1 GTSE1 GUCY1A1 GUCY2C GYS2 GZMB GZMK H2AC11 H2AC17 H2BC11 H3C10 H3C15 H3C3 H3C6 H4C14 H4C5 HAAO HAL HAMP HAND2 HAO2 HAS2 HAVCR2 HBA1 HBB HCAR2 HCK HCLS1 HDAC11 HDC HELLS HEPACAM HERC5 HES6 HGD HGF HGFAC HHIP HHIPL2 HIF1AN HIGD1B HK3 HKDC1 HLA-DPB1 HLF HMCN1 HMGA1 HMGA2 HMGCLL1 HMMR HMOX1 HOGA1 HOXA10 HOXA13 HOXC6 HOXD1 HOXD10 HOXD3 HOXD8 HOXD9 HPD HPGD HRCT1 HS3ST3A1 HS3ST3B1 HS6ST2 HSD11B1 HSD17B13 HSD17B2 HSF2BP HSPB6 HTR1D ID1 ID3 ID4 IDNK IDO2 IFITM1 IGF1 IGF2 IGF2BP1 IGF2BP3 IGFALS IGFBP3 IGFBP6 IGSF1 IGSF10 IGSF3 IKZF1 IL13RA2 IL18 IL18R1 IL18RAP IL1B IL1RAP IL24 IL2RB IL33 IL33R IL6 IL7R INHBC INMT IQGAP3 IRAK3 IRF4 IRF8 IRS1 IRX3 ISLR ISX ITGA2 ITGA6 ITGA9 ITGAD ITGB8 ITGBL1 ITIH4 ITIH5 ITK ITLN1 ITPKA IVD IYD JCAD JCHAIN JPH1 JRK KANK4 KBTBD11 KCNA3 KCND3 KCNE5 KCNH7 KCNJ10 KCNJ15 KCNJ16 KCNK17 KCNK5 KCNK6 KCNK9 KCNN2 KCNN3 KCNU1 KDM8 KIF11 KIF14 KIF15 KIF18A KIF20A KIF20B KIF23 KIF24 KIF2C KIF4A KIFC1 KISS1R KLF4 KLHL23 KLK10 KLK11 KLKB1 KLRB1 KLRC1 KLRD1 KLRF1 KLRK1 KMO KNL1 KNTC1 KRT19 KRT20 KRT7 KRTCAP3 KYNU L3MBTL1 LAG3 LAMA2 LAMA3 LAMC1 LAMC2 LAMC3 LARP1B LARP6 LCAT LCN2 LCORL LCP2 LDB2 LDHD LDLRAD1 LDOC1 LECT2 LEPR LGI1 LGR6 LGSN LHX2 LIFR LILRA2 LILRA3 LILRA5 LILRB1 LILRB2 LILRB5 LIN28B LIN9 LMNB1 LONP2 LONRF1 LONRF2 LPA LPL LRAT LRRC1 LRRC19 LRRC20 LRRC25 LRRC3 LRRC4 LRRC4C LRRC55 LRRK2 LRRN1 LRRN3 LSS LST1 LTBP4 LUM LURAP1L LUZP2 LY6E LY86 LYPD1 LYPD2 LYVE1 MAB21L4 MAD2L1 MAEL MAGEA1 MAGEA12 MAGEA2 MAGEA3 MAGEB2 MAGEC1 MAGEC2 MAMDC2 MAN1C1 MAP10 MAP2 MAP3K9 MAP7D2 MAP9 MAPK8IP2 MAPT MARCHF1 MARCO MASP1 MASP2 MAST4 MATN3 MBL2 MBNL2 MBOAT2 MCC MCM10 MCM2 MCM3 MCM4 MCM6 MCM7 MCM8 MDK MEFV MELK MEOX2 MEP1A MEP1B MESP2 MEX3A MFAP3L MFAP4 MFSD2A MID1IP1 MKI67 MLYCD MMAA MME MMP11 MMP12 MMP2 MMP7 MMP9 MMRN1 MMS22L MND1 MNDA MNS1 MOGAT2 MPIG6B MPPED1 MRAP2 MRC1 MRC2 MRGPRF MRO MS4A1 MS4A4A MS4A6A MS4A7 MSH2 MSI1 MSMB MSR1 MSRA MSTO1 MT1A MT1B MT1F MT1G MT1H MT1HL1 MT1M MT1X MTBP MTFR2 MTHFD2L MTUS2 MUC13 MUC6 MUSTN1 MXRA5 MYBL2 MYCN MYCT1 MYEOV MYH4 MYO10 MYO1A MYOM2 MYOT NAAA NAALADL2 NACC2 NALCN NAMPT NAP1L3 NAP1L5 NAPSA NAT1 NAT2 NAT8 NBEA NCALD NCAM1 NCAM2 NCAPD2 NCAPG NCAPG2 NCAPH NCOA7 NCOR1 NDC80 NDNF NDST3 NEB NEBL NECAB3 NEGR1 NEIL3 NEK2 NETO2 NEU1 NEXN NF2 NFAM1 NFE2 NGFR NHSL3 NIPAL1 NKX3-1 NLGN4X NLRC4 NME5 NNMT NOCT NOP56 NOSTRIN NOTCH3 NPC1L1 NPFFR2 NPR3 NPTX2 NPW NPY1R NPY5R NQO1 NR1I2 NR1I3 NR3C2 NR4A1 NR4A2 NR4A3 NR6A1 NRG1 NRG3 NRG4 NRXN1 NSD2 NSMCE2 NSUN6 NT5DC2 NTAQ1 NTF3 NTN4 NTRK2 NUDT10 NUF2 NUSAP1 NXF3 NXN NXPE3 OAT ODAM OGDHL OIP5 OIT3 OLFM1 OLFML1 OLFML2A OLFML2B OLFML3 ONECUT2 ORC1 ORC6 OSBP2 OSBPL3 OSMR OTC OTUB2 OTX1 OXT P2RY12 P2RY13 P3H2 P4HA2 PACRG PAFAH1B3 PAGE1 PAGE2B PAGE4 PAIP2B PAK6 PALM2AKAP2 PAPPA PAQR4 PARPBP PARVG PBK PBLD PBX1 PCDH18 PCDH7 PCDH9 PCK1 PCLAF PCOLCE PCSK9 PDCD1LG2 PDE11A PDE1A PDE2A PDE4B PDE4DIP PDE7B PDGFRA PDLIM5 PDXK PDZRN3 PDZRN4 PEA15 PEG10 PEG3 PELI2 PEMT PEX11G PFKFB1 PFKFB2 PFN4 PGA3 PGC PGM5 PHACTR3 PHF19 PHGDH PHLDA1 PHYHD1 PHYHIPL PI15 PI3 PIGR PIGZ PIK3C2G PKHD1 PLA2G1B PLA2G2A PLA2G4A PLA2G5 PLA2R1 PLAAT3 PLAC8 PLAUR PLCB1 PLCE1 PLCXD3 PLEK2 PLEKHH2 PLG PLGLB1 PLGLB2 PLIN1 PLIN2 PLK1 PLK4 PLP1 PLPP3 PLPP4 PLSCR1 PLSCR4 PLTP PLVAP PLXDC1 PLXNC1 PMCH PMFBP1 PNMA2 PNPLA7 PNRC1 PODN PODXL POLE2 POLQ PON1 POU2AF1 PPA2 PPBP PPM1E PPP1R1C PPP1R3B PPP2R2C PRAME PRC1 PRELP PRF1 PRG2 PRG4 PRICKLE1 PRICKLE2 PRIM1 PRIM2 PRIMA1 PRKAA2 PRKAR2B PRKCB PRKDC PRKG1 PRLR PRND PRODH PRODH2 PROK2 PROM1 PROM2 PROZ PRR11 PRRX1 PRSS8 PRUNE2 PSPH PSRC1 PTGDS PTGER2 PTGER4 PTGFR PTGIR PTGIS PTGS1 PTGS2 PTH1R PTHLH PTK2 PTN PTPN13 PTPN22 PTPRB PTPRC PTPRD PTPRN2 PTTG1 PVALB PVRIG PWWP3B PXDC1 PXMP4 PYCR1 PYGO2 PYROXD2 PZP QKI RAB11FIP4 RAB20 RAB25 RAB3B RACGAP1 RAD51 RAD51AP1 RAD54L RAG1 RAI2 RALYL RAMP3 RANBP3L RAP2A RARB RASD1 RASD2 RASGEF1B RASGRF2 RASGRP1 RASL11B RASL12 RASSF9 RBM24 RBMS3 RBMY1B RBP1 RBP5 RCAN1 RCL1 RDH16 RDH5 RDM1 REEP1 REG1A REG3A RELN REN RET RETREG1 RFC3 RFC4 RFPL1 RFPL4B RFX5 RGPD2 RGS1 RGS18 RGS2 RGS5 RIC3 RIPOR2 RIPOR3 RMDN2 RMI2 RNASEH2A RND1 RND3 RNF125 RNF144A RNF150 RNF152 RNF157 RNF180 RNF43 RNFT2 ROBO1 ROPN1B ROPN1L RORB RPL39L RRAGD RRM2 RSPO3 RTKN2 RTL10 RTL5 RUBCNL RUNX3 RUSC1 RXFP1 S100A12 S100A8 S100P SAA1 SAA4 SACK1D SACK1F SACK1H SAMD5 SAMSN1 SAPCD1 SARAF SARDH SASS6 SATB1 SCAMP3 SCARA5 SCD SCD5 SCGB1D2 SCIMP SCN3A SCNN1A SCTR SDC3 SDCBP2 SDS SELE SELL SELP SEMA3C SEMA3D SEMA3E SEMA5B SEMA6A SEMA6C SEMA6D SEPTIN3 SERPINA11 SERPINA4 SERPINA5 SERPINA7 SERPINB8 SERPINB9 SERPINE1 SERPINI1 SERTAD1 SEZ6L SEZ6L2 SF3B4 SFN SFRP1 SFRP4 SFRP5 SFTPD SGMS2 SGO1 SGO2 SGPP2 SH2D1A SH3GL2 SH3PXD2B SH3RF2 SH3YL1 SHBG SHCBP1 SHMT1 SHOX2 SIGIRR SIGLEC1 SIGLEC10 SIGLEC11 SIGLEC16 SIGLEC5 SIGLEC7 SIGLEC9 SIRPB1 SIX2 SIX4 SKA1 SKA3 SKAP1 SLA2 SLAIN1 SLAMF6 SLAMF7 SLC10A1 SLC12A1 SLC13A3 SLC13A5 SLC14A1 SLC16A13 SLC16A14 SLC16A4 SLC17A1 SLC17A2 SLC17A3 SLC17A8 SLC19A3 SLC1A1 SLC1A2 SLC22A1 SLC22A10 SLC22A7 SLC23A2 SLC24A3 SLC25A15 SLC25A47 SLC26A3 SLC26A6 SLC26A7 SLC27A2 SLC27A5 SLC28A1 SLC28A3 SLC2A14 SLC2A3 SLC2A9 SLC35B3 SLC39A5 SLC3A1 SLC41A2 SLC44A5 SLC46A3 SLC4A10 SLC4A4 SLC5A1 SLC6A12 SLC6A13 SLC6A16 SLC7A11 SLC7A2 SLC7A8 SLC8A1 SLC9A9 SLC9B2 SLCO1B1 SLCO1B3 SLCO4A1 SLCO4C1 SLITRK2 SLITRK3 SLITRK6 SLPI SMAD9 SMC1B SMC4 SMG5 SMO SMPD3 SMPX SMYD3 SNAI1 SNAPC5 SNCA SOCS2 SOCS3 SORL1 SORT1 SOWAHA SOX13 SOX6 SP5 SP8 SPAG5 SPART SPATA18 SPATS2 SPC24 SPC25 SPDL1 SPIC SPINK1 SPINK5 SPINT2 SPIRE1 SPOCK1 SPOCK3 SPON1 SPP2 SPRY2 SPRYD4 SPSB4 SPX SQLE SRD5A2 SREBF2 SRPX SSTR1 SSTR2 SSUH2 SSX2 SSX4B ST6GAL2 ST6GALNAC1 ST6GALNAC3 STAB1 STAB2 STAC STARD5 STAU2 STC1 STC2 STEAP3 STEAP4 STIL STK39 STOM STRIP2 STX11 STXBP6 SUCNR1 SULF2 SULT1B1 SULT1C2 SULT1E1 SUV39H1 SVEP1 SYNPO2 SYT13 SYT9 SYTL3 SYTL5 TACC3 TAFA5 TAGAP TAMALIN TARBP1 TAT TBC1D16 TBC1D31 TBX15 TBXA2R TBXAS1 TCEAL7 TCF19 TCF21 TCHH TCIM TCN1 TDO2 TDRKH TDRP TECTA TEFM TEK TENM1 TENM2 TENT5C TERB2 TESMIN TET2 TFF1 TFF2 TFPI2 TGFA TGFB3 TGFBR3 TGM3 THAP2 THBD THBS1 THBS4 THEM5 THEMIS2 THRSP THY1 TIAM1 TICRR TIGD1 TIMD4 TINAG TIPE2 TK1 TLCD1 TLDC2 TLR2 TLR4 TLX1 TM4SF20 TM6SF2 TMC5 TMC7 TMC8 TMEM100 TMEM106C TMEM125 TMEM132C TMEM154 TMEM156 TMEM169 TMEM26 TMEM266 TMEM45A TMEM45B TMEM47 TMEM68 TMEM71 TMEM74 TMEM82 TMOD1 TMPRSS2 TNFRSF10D TNFRSF11B TNFRSF17 TNFSF4 TNN TNNC1 TNXB TOP2A TP73 TPBG TPD52L1 TPK1 TPPP2 TPRG1 TPT1 TPX2 TRAIP TRAM1L1 TRAPPC3L TRAT1 TREH TRIM22 TRIM31 TRIM45 TRIM59 TRIM71 TRIP13 TRMT9B TROAP TRPM8 TRPV3 TRPV6 TSLP TSPAN7 TSPY1 TSPYL5 TTC13 TTC39A TTC39B TTC9 TTF2 TTK TUBE1 TUBG1 TUSC3 TXNRD1 TYMS TYSND1 UBD UBE2C UBE2T UBXN10 UCK2 UGP2 UGT2B10 UGT2B11 UGT2B15 UGT2B7 UGT3A1 UPB1 UPK3A UROC1 USH2A UST VASH2 VCX VCX3A VCX3B VEPH1 VIPR1 VMO1 VNN1 VPS72 VSIG2 VSIG4 VTCN1 VWF WASF3 WDHD1 WDR72 WDR76 WFDC1 WLS WNK4 WNT11 WNT2 WNT9A XAGE1B XDH XRCC2 XTBD1 ZBTB21 ZC2HC1C ZDBF2 ZEB2 ZFP1 ZFP36 ZFP41 ZFP62 ZFPM2 ZGPAT ZIC2 ZIC4 ZIC5 ZKSCAN3 ZMYND12 ZNF107 ZNF117 ZNF300 ZNF385B ZNF462 ZNF555 ZNF57 ZNF572 ZNF605 ZNF623 ZNF648 ZNF789 ZNF792 ZSCAN2 ZSWIM5 ZWINT

Column: mmc4.xlsx-GSE87630-Gene_Symbol
Genes (1148): A1CF A2M AADAC AADAT AATF ABAT ABCA8 ABCB4 ACAA2 ACAD11 ACADM ACADS ACAT1 ACMSD ACOT1 ACOT12 ACSL1 ACSM2B ACSM3 ACSM5 ACTG2 ADAM15 ADAMTS1 ADAMTSL2 ADAP1 ADCY1 ADGRG2 ADGRG7 ADH1A ADH1B ADH1C ADH4 ADH6 ADI1 ADIRF ADK ADM ADRA1B AEBP1 AFM AGMO AGO2 AGTR1 AGXT2 AHSG AIG1 AKR1B10 AKR1B15 AKR1C3 AKR7A3 ALDH18A1 ALDH1B1 ALDH1L1 ALDH2 ALDH3A1 ALDH5A1 ALDH6A1 ALDH8A1 ALDOB ALG5 ALKAL2 ALKBH2 ALOX5AP ALPL AMBP AMDHD1 AMHR2 AMY1C ANAPC16 ANG ANGPTL4 ANGPTL6 ANKRD37 ANKRD55 ANO1 ANO10 ANTXR2 ANXA1 ANXA10 ANXA2 AOX1 AP3M2 APCS APH1A APLNR APOA1 APOA5 APOC4 APOF APOH AQP9 ARG1 ARGLU1 ARHGAP10 ARHGAP15 ARID3A ARL6IP5 ASAP3 ASNS ASPDH ASPM ASS1 ATAD2 ATF3 ATF4 ATF5 ATOH8 ATP5F1C ATP6AP1 ATP6V1G1 AURKA AURKB AXL AZGP1 B2M B4GALT7 BAAT BAIAP2L2 BARD1 BASP1 BBOX1 BCAT2 BCHE BCL9 BGN BHMT BOLA2 BOP1 BRD3 BRMS1 BRSK1 C11orf96 C14orf93 C1QB C1QC C1QTNF1 C1R C1RL C1orf162 C1orf198 C1orf35 C3 C4BPA C4BPB C6 C6orf89 C7 C8A C8B C9 CA12 CA2 CA5A CABYR CALM2 CAP2 CAPN12 CASP2 CAT CAVIN2 CCDC3 CCDC34 CCL16 CCL19 CCL2 CCL20 CCL21 CCL3L3 CCL4L1 CCN1 CCN2 CCNA2 CCNB2 CCNF CCT3 CD163 CD4 CD55 CD68 CD69 CDA CDC20 CDC26 CDC45 CDCA5 CDCA7 CDCA8 CDHR2 CDK11A CDKN3 CDO1 CDT1 CDV3 CEBPA CELSR3 CENPA CENPB CENPF CENPM CENPN CEP131 CETP CFD CFH CFHR1 CFHR2 CFHR3 CFHR4 CFI CFP CH25H CHD3 CHD4 CHLSN CHMP5 CHP1 CHRM3 CHST4 CHSY1 CHURC1 CIDEB CITED2 CKAP2L CKAP4 CKAP5 CLCN7 CLDN10 CLDN15 CLDN2 CLEC1B CLEC3B CLEC4G CLEC4M CLIC6 CLN3 CLRN3 CLTRN CLYBL CMBL CMPK1 CNDP1 CNGA1 CNOT11 COG2 COL1A1 COL3A1 COL4A1 COLEC10 COLEC11 COX14 COX7B COX7B2 COXFA4 COXFA4L2 CP CPB2 CPEB3 CPED1 CPN1 CPS1 CPSF4 CPT2 CRHBP CRISPLD2 CRP CRYZ CSAD CSF1R CSRNP1 CTH CTSA CTSG CTSO CXCL12 CXCL14 CXCL2 CXCL9 CYB5A CYBRD1 CYGB CYP1A2 CYP26A1 CYP2A6 CYP2A7 CYP2B6 CYP2C18 CYP2C19 CYP2C8 CYP2C9 CYP2D7 CYP2E1 CYP2J2 CYP39A1 CYP3A4 CYP3A43 CYP3A5 CYP3A7 CYP4A11 CYP4F12 CYP4F2 CYP4F3 CYP4V2 CYP8B1 DAPK1 DARS2 DBH DBNDD1 DCN DDAH1 DDX3X DECR1 DEFB1 DEPDC7 DEXI DHCR7 DHRS4L2 DHX37 DIO1 DLD DMGDH DNAJA2 DNAJB11 DNAJC12 DNAJC13 DNAJC25 DNASE1L3 DNMT3L DPT DTNA DUSP1 DUSP16 DUSP5 DUSP6 E2F2 ECI2 ECM1 ECM2 EEF1A2 EFTUD2 EGR1 EGR2 EHHADH EIF1AY EIF1B EIF2D EIF3B ELF1 ELL2 ELOVL6 EMP1 ENG ENO3 ENOSF1 ENPEP ENTREP3 EPB41L3 EPB41L4B EPCAM EPHX2 EPSTI1 ERRFI1 ESM1 ESR1 ETFDH ETFRF1 ETNPPL ETS2 EVA1A EVC2 EXOG F11 F13B F9 FADS1 FAH FAHD2B FAM13A FAM149A FAM222A FAM241B FANCE FBLN5 FBP1 FBXO8 FCER1A FCER1G FCGR2A FCN1 FCN2 FCN3 FEN1 FETUB FGF21 FGG FGL2 FH FHL2 FICD FIGNL2 FIRRM FKBP11 FLAD1 FMO3 FMO4 FNDC5 FOS FOSB FOXD2 FOXK1 FOXM1 FOXO1 FOXRED2 FPR1 FPR3 FRG1 FTCD FXYD1 FYB2 FYN G6PC1 G6PD GABARAPL1 GADD45A GADD45B GADD45G GAGE12G GAGE12I GAGE2B GAGE4 GAGE5 GAS1 GBA1 GBA3 GBE1 GBP1 GBP2 GCDH GCGR GCH1 GCKR GCLC GCNT3 GDI2 GHR GIMAP8 GINS2 GJB2 GLA GLDN GLMP GLOD4 GLRX GLS2 GLUD1 GLYAT GLYATL1 GMFG GNE GNG4 GNL3L GNMT GOLPH3 GOT1 GPAA1 GPAT3 GPC3 GPD1 GPR137 GPR180 GPR183 GPR88 GPSM2 GPT GPT2 GRAMD1A GREM2 GRHPR GRPEL1 GSDMD GSPT2 GSTA1 GSTA2 GSTA5 GYS2 GZMK H4C3 H4C8 HABP2 HACD2 HADHB HAL HAMP HAO1 HAO2 HBA2 HBB HCLS1 HCN4 HEATR6 HEBP1 HEBP2 HEPACAM HES6 HGFAC HGS HIGD1A HIPK2 HJURP HKDC1 HLA-B HLA-DPA1 HLA-DRA HLA-DRB1 HLA-DRB3 HLA-DRB4 HLF HMGCL HMMR HNMT HNRNPA2B1 HOGA1 HP HPD HPGD HPR HPX HRCT1 HROB HSD11B1 HSD17B13 HSD17B2 HSD17B6 HSDL2 HSP90AB1 HSPB1 HYOU1 ID1 ID2 ID3 IDNK IDO2 IFI16 IFI44 IFITM1 IGF2BP2 IGF2BP3 IGFALS IGFBP1 IGFBP3 IGFBP5 IGFBP7 IGLL1 IGSF3 IL13RA2 IL18R1 IL1B IL1RAP IL33 IL6 IL7R IMMT INMT INPPL1 INSIG1 INSIG2 INTS1 INTS10 IRF8 IRX3 ISOC1 ISOC2 ITGA5 ITLN1 ITPKA IYD JCHAIN JMJD4 JUNB KBTBD11 KCNN2 KDM8 KIF20A KIF2C KIF4A KIFC1 KLF2 KLHDC2 KLHL21 KLHL24 KLKB1 KLRB1 KMO KNTC1 KRT19 KRTCAP2 KYNU LAP3 LAPTM4B LASP1 LCAT LCN2 LDB2 LDHD LDLR LEAP2 LECT2 LEPR LGALS4 LGMN LHX2 LILRB5 LIME1 LIN28B LIPC LMNA LMNB2 LPA LRRC14 LSM4 LUM LURAP1L LY6E LYSMD2 LYSMD4 LYVE1 MAGEA1 MAGEC2 MAN1C1 MAN2B2 MANF MAOB MAP2K1 MARCHF6 MARCO MBL2 MBNL2 MCCC1 MCEE MCL1 MCM2 MCM3 MCM4 MCM5 MCM6 MCM7 MDK MEA1 MED24 MELK MEP1A MFAP4 MFSD1 MFSD2A MGMT MGP MICB MIMS2 MLYCD MMADHC MMP11 MMP7 MMP9 MMRN1 MORC2 MORF4L1 MPC1 MPV17 MPV17L2 MRAP2 MRGBP MRPL32 MRPS28 MRTO4 MS4A6A MS4A7 MSMO1 MSRA MT1A MT1E MT1F MT1G MT1H MT1M MT1X MT2A MTARC2 MTTP MTX1 MUC13 MVD MYC MYO1B MYO5C MYOM2 MZB1 N4BP2L1 NAA20 NAAA NABP2 NADK2 NARF NAT2 NBPF9 NCAPD2 NCAPG NCOR1 NCSTN NDRG2 NDST1 NDUFAB1 NDUFB10 NECAB3 NEDD4L NEK8 NELFE NEU1 NEU4 NFE2L2 NFIA NFIL3 NMD3 NNMT NNT NOCT NOSTRIN NOTCH3 NPC1L1 NPLOC4 NQO1 NR1I3 NR2C2AP NR4A2 NSMCE2 NT5DC2 NTF3 NUDCD3 NUDT1 NUP62 NUPR1 NUSAP1 NVL OAT OGDHL OIP5 OIT3 OLFML2A OLFML2B OLFML3 ORM2 OTC OXLD1 P4HA1 P4HA2 PAFAH1B3 PAGE2 PAGE2B PAGE4 PAH PAMR1 PANK1 PAQR4 PARP12 PBDC1 PBLD PCCA PCK1 PCK2 PCMT1 PCOLCE PDE7B PDGFRA PDK4 PEA15 PEBP1 PEMT PFDN5 PFDN6 PFKFB4 PGC PGM1 PGRMC2 PHLDA1 PHYH PIAS4 PID1 PIEZO2 PIK3R2 PINK1 PIPOX PITX1 PJA2 PLAC8 PLCG2 PLG PLGLB1 PLIN2 PLK4 PLOD3 PLS3 PLSCR4 PLVAP PNN PNP PNPLA7 POC1A PODN POLA2 POLD1 POLE2 POLQ POMP PON1 PPARGC1A PPFIBP2 PPM1G PPOX PPP1R1A PPP2R5A PPP4R3B PPT1 PRC1 PRCC PRDX4 PRNP PRODH PRODH2 PROM1 PROZ PRSS8 PSMA2 PSMA3 PSMB4 PTCD1 PTGDS PTGR1 PTGS2 PTH1R PTH2R PTP4A1 PTTG1 PUF60 PVALB PXMP2 PYGL PYGO2 PYROXD2 PZP QDPR RAB11FIP4 RAB3IP RAC2 RACGAP1 RAD23B RAMP3 RANBP3L RASL12 RBP1 RBP5 RBX1 RCAN1 RCL1 RCN1 RDH16 RDH5 RDX RECQL4 REG3A RELN REPIN1 RETREG1 RFWD3 RGN RGS1 RGS2 RHOB RIDA RNASE4 RNASEH2A RND3 RNF115 RNF125 RNF130 RORA RPL21 RPL23 RPL26 RPL37A RPL5 RPS28 RPS3A RRAGC RRAGD RRS1 RTRAF RUSC1 S100A8 S100A9 S100P SAA4 SAC3D1 SACK1D SACK1H SAMD4B SARAF SAT1 SAT2 SCAMP3 SCNM1 SCO1 SCRIB SCYL2 SDCBP SDF2L1 SDHD SDS SEC11C SEC61A1 SEC61B SELENOF SELENOP SERINC1 SERPINA10 SERPINA11 SERPINA7 SERPINE1 SERPINF1 SETDB1 SF3A3 SF3B4 SFN SFRP1 SFRP5 SGK1 SH3BGRL SH3BP5L SH3D19 SHBG SIK1 SIX5 SKA1 SKAP1 SLC10A1 SLC12A9 SLC13A5 SLC17A2 SLC17A3 SLC19A3 SLC22A1 SLC22A10 SLC22A5 SLC25A13 SLC25A15 SLC25A18 SLC25A39 SLC25A47 SLC26A6 SLC27A2 SLC27A5 SLC2A5 SLC38A2 SLC38A4 SLC39A1 SLC39A5 SLC39A8 SLC40A1 SLC46A3 SLC50A1 SLC51A SLC51B SLC52A2 SLC66A3 SLC6A12 SLC6A8 SLC7A2 SLCO1B1 SLCO1B3 SMARCA2 SMIM19 SMIM24 SNRPB SNX27 SOCS2 SORT1 SOX13 SPARC SPC24 SPINK1 SPINT2 SPNS1 SPOCK1 SPON2 SPP1 SPP2 SPRY2 SQLE SRD5A2 SRGN SRM SRPX SRXN1 SSUH2 SSX1 ST13 ST3GAL6 ST6GAL1 STAB2 STC2 STEAP3 STIP1 STK39 STMN1 STMND1 STRAP STX11 SUCLG2 SULT1C2 SULT2A1 SUV39H1 SVEP1 TACC2 TACSTD2 TAGLN2 TARBP1 TARS1 TAT TBC1D31 TBX15 TBXAS1 TCIM TDO2 TEDC2 TEK TENM1 TGDS TGFBR2 TGFBR3 TGM3 THBS1 THEM6 THOC5 THRSP THY1 TIGD5 TIMD4 TIMELESS TK1 TKFC TKT TLCD1 TLCD4 TM9SF2 TMED7 TMEM106C TMEM14B TMEM176B TMEM45A TMEM45B TMEM47 TMEM79 TMEM82 TMEM9 TMPRSS2 TMT1A TNFSF10 TNFSF13B TNPO3 TOMM40 TOP2A TOP6BL TOR3A TP53I3 TPX2 TRA2B TRAF2 TRIM22 TRIP13 TRIR TRNP1 TROAP TRPM8 TSC22D3 TSEN54 TSPAN7 TSPYL1 TTC13 TTC36 TTF2 TUBA1C TUBG1 TUG1 TXNDC17 TXNIP TXNRD1 TYROBP UAP1 UBD UBE2C UBE2Q1 UBE2T UBL4A UCK2 UFSP2 UGP2 UGT1A1 UGT1A4 UGT2B10 UGT2B11 UGT2B15 UHRF1 UQCRC2 UQCRHL USO1 USP38 VCX VCX3B VGLL4 VIL1 VIM VIPR1 VIRMA VNN1 VPS72 VSIG4 VWF WDR45B WDR72 WEE1 WFS1 WNK4 XDH XRCC5 YBX1 YBX3 YY1AP1 ZBTB4 ZC3H3 ZFP36 ZFP36L1 ZG16 ZIC2 ZMYND19 ZNF260 ZNF672 ZNF692 ZNF704 ZSWIM1 ZSWIM5 ZSWIM6
